Paper: PMC8564909
Gene lists read by software from the paper's tables and supplementary files (Rummagene). Names were converted to human gene symbols, whatever the organism studied; row order is not kept.

Column: jciinsight-6-151911-s009.xlsx-both-Element
Caption: Supplemental table 1
Genes (65): A2ML1 ACP7 AMPD3 ARG1 ATP12A CALML3 CHI3L2 CNFN CRABP2 CRCT1 DEFB4A DEFB4B DYNLT4 EREG GDA GJB2 GJB6 HAL HEPHL1 IGFL1 IL36A IL36G IL36RN IVL JUNB KLF16 KLK13 KLK9 KRT16 KRT6C LCE3A LCE3D LCE3E LCN2 MPHOSPH6 NEURL2 PET100 PI3 PLA2G4D PLA2G4E PPIF RHCG RNASE7 S100A12 S100A7 S100A7A S100A8 S100A9 SAA1 SERPINB13 SERPINB3 SERPINB4 SLC39A2 SLC6A14 SPRR1A SPRR1B SPRR2B SPRR2E SPRR2F SPRR2G STEAP4 TCN1 TGM1 TMPRSS11D TOP2A

Column: jciinsight-6-151911-s009.xlsx-PP_only-Element
Caption: Supplemental table 1
Genes (2163): AASS ABCA12 ABCC1 ABCE1 ABCF1 ABI1 ABLIM1 ABR ACAA1 ACACA ACAD9 ACADVL ACAP2 ACBD3 ACLY ACOX1 ACP3 ACTG1 ACTR3 ADAM10 ADAM17 ADAP2 ADAR ADGRG1 ADGRG6 ADIPOR1 ADIPOR2 ADK ADRM1 AEBP2 AFDN AFF1 AFF4 AFG2B AFTPH AGFG1 AGGF1 AGO2 AGTRAP AHR AHSA1 AIF1 AIM2 AIMP2 AK2 AKAP17A AKAP8L AKIRIN2 AKR1B10 AKT1 AKT2 AKTIP ALAS1 ALDH18A1 ALDH2 ALDH3A1 ALDH3B2 ALDH9A1 ALDOA ALG2 ALG3 ALG5 ALOX12B ALOX5AP ALYREF AMD1 AMMECR1 AMMECR1L ANAPC7 ANGPT2 ANKHD1 ANKLE2 ANKRD13A ANKRD13D ANKRD17 ANKRD22 ANKRD49 ANLN ANXA1 ANXA7 ANXA9 AP1B1 AP1G2 AP2S1 AP3B1 AP3D1 APEX1 APLP2 APOBEC3G APOL1 APPL2 APRT AQP3 ARAP2 AREG AREL1 ARF1 ARG2 ARHGAP15 ARHGAP32 ARHGAP40 ARHGAP5 ARHGDIB ARHGEF1 ARHGEF4 ARID5B ARIH2 ARL5B ARL6IP1 ARPC1A ARPC1B ARPC2 ARPC3 ARPC5 ARPC5L ARPIN ARRDC3 ARRDC4 ARSF ARV1 ASAP1 ASCC3 ASH1L ASNSD1 ASPM ASPRV1 ATF4 ATF6 ATF7IP ATG7 ATG9B ATIC ATN1 ATOX1 ATP10B ATP10D ATP11B ATP13A3 ATP13A4 ATP1A1 ATP1B1 ATP1B3 ATP2A2 ATP5F1A ATP5F1B ATP5F1C ATP5F1D ATP5MC3 ATP5ME ATP5MF ATP5MK ATP5PD ATP5PO ATP6V0A1 ATP6V0D1 ATP6V0E1 ATP6V1A ATP6V1B2 ATP6V1C2 ATP6V1D ATP6V1E1 ATP6V1G1 ATXN1 ATXN10 ATXN7L3 AUP1 AVPI1 AZGP1 AZI2 B2M B3GNT5 BACH1 BAG1 BAG3 BAIAP2 BAK1 BARX2 BAZ1A BAZ1B BCAP31 BCAS2 BCCIP BCL2L12 BCL3 BCL6 BCR BDP1 BECN1 BHLHE40 BICDL1 BIRC2 BIRC3 BLNK BLOC1S2 BLTP2 BLZF1 BMAL2 BMP2K BNIP3 BNIPL BOD1L1 BPIFC BPNT1 BPTF BRD2 BRD4 BRIX1 BRK1 BRMS1 BST2 BTAF1 BTBD1 BTF3 BTG1 BTG3 BUB3 BZW1 BZW2 C1QA C1QB C1QBP C1R CA12 CAB39 CACHD1 CACUL1 CALM1 CALM2 CALM3 CALML5 CALR CAMSAP2 CANX CAP1 CAPG CAPN1 CAPNS2 CAPRIN1 CAPZA1 CARD18 CARHSP1 CARS1 CASP1 CASP14 CASP4 CAST CAV2 CBFB CBLC CBR3 CBX3 CCAR1 CCDC59 CCL18 CCL19 CCL2 CCNA2 CCNB1 CCNC CCNL1 CCNL2 CCNYL1 CCR4 CCT2 CCT3 CCT5 CCT6A CCT7 CD163 CD36 CD3D CD44 CD46 CD47 CD52 CD55 CD74 CD82 CDC123 CDC25B CDC27 CDC37 CDC42BPB CDC42EP1 CDC42EP5 CDC42SE1 CDC42SE2 CDCA7 CDCP1 CDH1 CDH3 CDK7 CDKN1A CDKN3 CDSN CDV3 CEBPB CEBPD CEP170B CEP20 CEP295 CEP350 CERS3 CFB CFLAR CH25H CHCHD1 CHCHD2 CHCHD3 CHD2 CHD7 CHD8 CHIC2 CHMP1B CHMP2B CHMP4A CHMP4B CHP1 CIAO2B CIMAP1B CKAP2 CKAP4 CKAP5 CLCA2 CLCN3 CLEC16A CLEC2B CLEC7A CLIC3 CLINT1 CLIP1 CLK1 CLOCK CLPP CLPTM1 CLPX CLTA CLTB CLTC CLUH CMAS CMC4 CMPK1 CMTM6 CNBP CNDP2 CNEP1R1 CNIH1 CNN2 CNNM4 CNOT1 CNOT11 CNOT12 CNPY2 COA3 COG3 COL6A3 COMMD1 COMMD4 COMP COPA COPB1 COPB2 COPE COPG1 COPS2 COPS3 COPS6 COPS8 CORO1C COX17 COX4I1 COX5A COX5B COX6B1 COX7B COX7C COX8A CPA4 CPEB4 CPNE1 CPSF4 CREB1 CREG1 CRISPLD2 CRYBG2 CS CSDE1 CSE1L CSNK1A1 CSNK1E CSNK2B CSTA CSTB CSTF3 CTBP1 CTCF CTNNA1 CTNNBIP1 CTPS1 CTSA CTSB CTSC CTSD CTSL CTSS CTTN CTTNBP2NL CUL1 CUL3 CUL4B CUL5 CWC15 CWH43 CXCL1 CXCL10 CXCL16 CXCL8 CXCL9 CXCR4 CYB5R1 CYC1 CYFIP1 CYLD CYP4F22 CYP7B1 CYRIB CYTH1 DAAM1 DAPL1 DAPP1 DARS1 DAZAP1 DBI DBNL DCAF13 DCTN2 DCTN5 DCTN6 DCUN1D1 DDI2 DDT DDTL DDX17 DDX21 DDX24 DDX41 DDX42 DDX5 DDX52 DDX56 DDX6 DDX60L DEFB1 DEK DENND1A DENND2C DENR DESI1 DGKH DHDDS DHRS1 DHRS7 DHRS9 DHX15 DHX32 DIAPH1 DIAPH2 DICER1 DIS3 DKC1 DLG1 DLX5 DMKN DMTF1 DNAJA1 DNAJA2 DNAJB1 DNAJB11 DNAJB6 DNAJC11 DNAJC13 DNAJC19 DNAJC2 DNAJC5 DNAJC7 DNM2 DNMT1 DOC2B DOCK1 DOCK10 DOCK6 DOCK8 DOCK9 DONSON DPM1 DPY30 DR1 DRAP1 DRG1 DSC1 DSC2 DSC3 DSG3 DTX3L DUOX1 DUOXA1 DUSP1 DUSP14 DUSP3 DUSP7 DYNC1H1 DYNLL1 DYNLL2 DYNLT1 E2F4 EBNA1BP2 ECD ECHDC1 EDF1 EEA1 EEFSEC EEIG1 EFCAB14 EFHD2 EGLN1 EGLN3 EGR1 EHBP1L1 EHF EI24 EIF2B2 EIF2S2 EIF3A EIF3B EIF3D EIF3E EIF3J EIF3K EIF3M EIF4A3 EIF4EBP1 EIF4EBP2 EIF4G1 EIF4G2 EIF4G3 EIF5 EIF5B EIF6 ELAVL1 ELF3 ELL ELL2 ELOB ELOF1 ELOVL1 ELOVL4 ELOVL7 ELP3 EMC6 EMP1 EMP2 ENAH ENDOU ENO1 ENOSF1 ENSA ENTPD4 ENTPD7 ENY2 EP300 EPAS1 EPB41L4A EPHA2 EPHX3 EPN1 EPN3 EPRS1 EPS15L1 EPS8L2 EPSTI1 ERAP2 ERBB2 ERBIN ERICH1 ERLIN1 ERO1A ERP29 ERP44 ESCO1 ESRP1 ESRP2 ESYT1 ESYT3 ETF1 ETHE1 ETS2 ETV6 EVI2A EVL EWSR1 EXOC4 EXOSC4 EXOSC6 EXT1 EZH2 EZR F13A1 FAM110C FAM135A FAM162A FAM168B FAM20A FAM219A FAM25A FAM32A FAM43A FANCD2 FANCL FASTKD1 FASTKD2 FAT1 FBXO46 FBXO9 FCER1G FCHSD1 FERMT1 FEZ2 FGFBP1 FHIP1A FKBP15 FKBP2 FKBP3 FMNL2 FNBP1 FNBP4 FOLH1 FOSL2 FOXK2 FPR1 FPR3 FRMD6 FRRS1 FRY FSCN1 FTSJ1 FUBP3 FURIN FUS FUT2 FXYD3 FYTTD1 G3BP1 G6PD GABARAP GABARAPL2 GABRE GADD45B GADD45GIP1 GALNT1 GALT GAPDH GAPVD1 GASK1B GBF1 GBP1 GBP2 GBP4 GBP6 GCC2 GCNT4 GDI2 GDPD3 GFOD2 GFUS GGCT GGH GHITM GID8 GIMAP1 GJA1 GLMN GLTP GLUL GM2A GMPR2 GMPS GNA15 GNAI3 GNL3 GNPNAT1 GOLGA2 GOLGA4 GOLGA5 GOLGA7 GOLGA8A GOT1 GOT2 GPBP1 GPCPD1 GPI GPN2 GPR137B GPR18 GPR183 GPR87 GPS2 GPSM2 GPT2 GPX2 GPX3 GRHL1 GRHL2 GRHL3 GRK2 GRN GSDMA GSDMC GSK3B GSTA4 GSTK1 GSTP1 GTF2F1 GTF2F2 GTF2H1 GTPBP4 GZMA GZMB H1-0 H2AC15 H2AC8 H2AZ1 H3C11 H3C2 H3C6 H4C13 H4C2 H4C3 H4C4 HADHA HADHB HAS3 HAT1 HBEGF HDAC1 HDDC2 HDLBP HEATR1 HEATR3 HEBP2 HECTD1 HERC6 HEXB HIBCH HIF1A HIGD1A HIPK1 HIPK2 HIVEP2 HK1 HK2 HLA-B HLA-C HLA-DPA1 HLA-DPB1 HLA-DQA1 HLA-DRA HLA-E HM13 HMGCR HMGCS1 HMOX1 HMOX2 HNRNPA1 HNRNPA2B1 HNRNPAB HNRNPC HNRNPD HNRNPDL HNRNPF HNRNPH1 HNRNPK HNRNPL HNRNPM HNRNPR HNRNPU HOMER1 HOMER3 HOOK3 HPS6 HPSE HRAS HS3ST3B1 HSBP1 HSD17B4 HSDL2 HSP90AA1 HSP90AB1 HSP90B1 HSPA1A HSPA1B HSPA4 HSPA4L HSPA5 HSPA8 HSPA9 HSPB1 HSPH1 HUWE1 HYCC2 HYI IARS1 ICMT ID1 IDE IDH3A IDH3B IDH3G IER2 IER5 IFI16 IFI27 IFI27L2 IFI30 IFI44 IFI44L IFI6 IFIH1 IFIT3 IFITM1 IFITM10 IFITM3 IFNGR1 IFNGR2 IGFBP3 IGSF3 IK IKBKB IL10RB IL13RA1 IL19 IL1RN IL22RA1 IL2RG IL4R IL7R ILF2 ILF3 IMMT IMP4 IMPA2 IMPDH2 INAFM2 INIP INTS13 INTS5 IPO7 IPPK IQGAP1 IRAK3 IRF1 IRF7 IRF9 ISG15 ITGA6 ITGB1BP1 ITM2B ITPR2 ITPRIP ITSN2 IVNS1ABP JAG1 JAK1 JMY JPT1 JUP KARS1 KAT2B KBTBD2 KCMF1 KCNAB2 KCNJ15 KCTD1 KCTD10 KCTD4 KDELR2 KDM1A KDM2A KDM2B KDM5C KDM7A KEAP1 KGD4 KIAA0513 KIAA1217 KIF1B KIF1C KIF5B KLC1 KLF13 KLF3 KLF5 KLHL42 KLK10 KLK11 KLK6 KLK7 KLK8 KNOP1 KNTC1 KPNA1 KPNA2 KPNB1 KRAS KRI1 KRR1 KRT23 KRT5 KRT6A KRT6B KRT77 KRT80 KRTDAP KTN1 KYNU LAD1 LAIR2 LAMP1 LAMP2 LAMP3 LAP3 LAPTM5 LARP1 LARP4 LARP4B LARS1 LBR LCE1F LCE2A LCE2C LCE2D LCE6A LCOR LCP1 LDHA LDLR LEO1 LEPROTL1 LGALS2 LGALS3BP LGALS8 LGALSL LIMA1 LIN7C LIPA LIPG LIPK LMAN2 LMNA LMNB1 LMNB2 LMO7 LPAR3 LPAR6 LPCAT1 LRBA LRP10 LRP11 LRP8 LRRC47 LRRC59 LRRC8B LRRC8E LRRFIP1 LSM2 LSM6 LTB LTB4R LTB4R2 LTBR LTF LUC7L LUC7L3 LY6D LYN LYNX1 LYPD3 LYPLA1 LYZ LZIC M6PR MACF1 MACO1 MACROH2A1 MAF MAGOH MAL2 MAN1A2 MANF MAP2K3 MAP3K1 MAP3K5 MAP3K6 MAP3K7 MAP3K8 MAP4K4 MAP7 MAPK13 MAPK14 MAPK6 MAPKAP1 MAPKAPK2 MAPKAPK3 MAPKAPK5 MAPRE1 MARCKS MARK3 MAST4 MAT2A MAX MBD2 MBD6 MBNL1 MCL1 MCM3 MCM4 MCM6 MCMBP MCUB MCUR1 MDH2 MDM2 ME1 MED13 MED14 MED8 METRNL METTL23 METTL8 MFAP3 MFHAS1 MFN1 MFN2 MGMT MICALL1 MICU2 MIEF1 MIF MINK1 MIOS MITD1 MIX23 MKI67 MKKS MKNK2 MLANA MLKL MLLT10 MMP12 MMP24OS MNDA MOB1A MOB3B MON2 MOXD1 MPDU1 MPLKIP MPP1 MPP7 MPZL1 MPZL2 MPZL3 MREG MRM2 MRPL14 MRPL16 MRPL21 MRPL24 MRPL3 MRPL35 MRPL36 MRPL37 MRPL41 MRPL42 MRPL43 MRPL46 MRPL47 MRPL51 MRPL57 MRPL58 MRPS15 MRPS16 MRPS21 MRPS22 MRPS23 MRPS31 MRPS7 MRTO4 MS4A7 MSH6 MSMP MT1F MT1G MT1M MT2A MTA2 MTCH2 MTDH MTF1 MTG1 MTHFD1 MTOR MTRF1L MVP MX1 MXD1 MYBBP1A MYC MYCBP2 MYD88 MYH9 MYL6 MYL6B MYO18A MYO1B MYO1D MYO1E MYO5A MYO5B MYOF MYSM1 NAA15 NAA50 NABP1 NAMPT NANS NAP1L4 NAPA NAPG NARF NAV1 NAXE NBEAL2 NCBP2AS2 NCCRP1 NCK1 NCKAP1 NCKAP1L NCOA3 NCOA4 NCOR2 NDC80 NDEL1 NDRG1 NDRG2 NDUFA1 NDUFA11 NDUFA12 NDUFA2 NDUFA6 NDUFA7 NDUFAB1 NDUFAF1 NDUFAF2 NDUFB1 NDUFB10 NDUFB11 NDUFB2 NDUFB6 NDUFS1 NDUFS3 NDUFS6 NDUFV1 NDUFV2 NECTIN1 NEDD8 NELFCD NELFE NEMF NFAT5 NFATC2IP NFE2L1 NFE2L2 NFE2L3 NFIL3 NFKB1 NFKBIA NFKBIZ NIBAN2 NIFK NIP7 NIPAL2 NIPAL4 NIT2 NKIRAS1 NLN NLRC5 NLRX1 NMI NOL11 NOL12 NOL6 NOL7 NOL8 NOLC1 NOP10 NOP16 NOP58 NPAT NPC1 NPEPPS NPFF NPLOC4 NPM1 NRBF2 NRBP1 NRDC NRIP1 NSDHL NSF NSFL1C NSG1 NSMAF NSUN2 NT5C NT5C2 NT5C3A NUBP1 NUCLEOLIN NUDC NUDT14 NUDT19 NUDT21 NUDT5 NUFIP2 NUMB NUP88 NUSAP1 NXF1 OAS1 OAS2 OAS3 OASL OAZ1 OCIAD1 OCIAD2 OFD1 OGDH OGFRL1 OGT ORMDL2 OSBPL2 OSBPL3 OSMR OST4 OSTC OTUB2 OVOL1 OXA1L OXCT1 OXLD1 P4HB PAF1 PAFAH1B1 PAIP2 PAK1IP1 PANX1 PAPSS1 PARD6G PARP12 PARP14 PARP4 PARP6 PARP9 PATJ PATL1 PBRM1 PCBP1 PCBP2 PCGF3 PCMT1 PCNA PCP4L1 PDCD10 PDCD11 PDCD6 PDE12 PDE7A PDIA6 PDLIM1 PDS5A PDSS1 PDXK PDZK1IP1 PEA15 PELI1 PERP PFDN2 PFDN4 PFDN6 PFKFB2 PFKFB3 PFN1 PGAM5 PGD PGK1 PGLYRP3 PGLYRP4 PGM2 PGS1 PHF10 PHF11 PHF20L1 PHF5A PHLDA2 PI15 PIAS2 PICALM PIEZO1 PIGC PIH1D1 PIK3C2A PIK3C2B PIM1 PINX1 PIP4K2A PITPNA PITPNB PITPNC1 PKM PKP1 PLA2G2A PLA2G2F PLAT PLBD1 PLCB3 PLCXD1 PLD2 PLEK PLK1 PLK2 PLP2 PLSCR1 PLTP PLXDC2 PMM2 PNISR PNLIPRP3 PNN PNP POF1B POLB POLD2 POLD3 POLDIP2 POLDIP3 POLR2A POLR2H POLR2I POLR3B POLR3C POLR3G POMP PON2 POR PPA1 PPA2 PPARD PPARGC1B PPIB PPIC PPL PPP1CA PPP1CC PPP1R15B PPP1R7 PPP1R9B PPP2CA PPP2R2C PPP2R2D PPP2R5E PPP4C PPP4R1 PPP4R3A PPP6R3 PPT2 PQBP1 PRCC PRDM1 PRDM4 PRDX1 PRDX3 PRDX4 PRDX6 PRELID1 PRKACA PRKAR2A PRKCD PRKCH PRKCI PRKDC PRKRA PRMT5 PRORP PRP4K PRPF38B PRPF40A PRR13 PRR14L PRRC2C PRRG4 PRSS22 PRSS27 PRSS3 PSAP PSMA2 PSMA3 PSMA4 PSMA5 PSMA6 PSMA7 PSMB1 PSMB2 PSMB3 PSMB4 PSMB5 PSMB6 PSMB7 PSMC3 PSMC4 PSMC5 PSMD1 PSMD10 PSMD11 PSMD12 PSMD13 PSMD2 PSMD6 PSMD7 PSMD8 PSME1 PSME3 PSME3IP1 PSME4 PSMG1 PSMG2 PSORS1C2 PSPC1 PSTPIP2 PTBP1 PTBP3 PTGES2 PTGFRN PTGR1 PTGS2 PTK6 PTP4A1 PTP4A2 PTPN1 PTPN11 PTPN12 PTPN13 PTPN2 PTPRC PTPRCAP PTPRE PTRH2 PURB PWP1 PYCARD PYDC1 PYGL PYGO2 QSOX1 RAB10 RAB11A RAB11B RAB13 RAB18 RAB1A RAB21 RAB22A RAB24 RAB25 RAB27B RAB2A RAB31 RAB35 RAB38 RAB3D RAB5A RAB5C RAB7A RAB8A RABEP1 RABGGTA RABGGTB RAC1 RAC2 RAD1 RAD21 RAD23B RAD50 RALBP1 RALGAPA1 RALGAPB RALGPS2 RAMAC RAN RANBP3 RANBP9 RANGAP1 RAP1B RAP2B RAPGEF6 RARS1 RARS2 RASA1 RASA2 RASGRP1 RB1 RB1CC1 RBBP4 RBBP6 RBBP8 RBM12 RBM17 RBM27 RBM3 RBM39 RBM6 RBMS1 RC3H1 RCC2 RCOR1 REL RELCH RELL2 REPS1 RER1 RESF1 REXO4 RFC1 RGS1 RGS10 RHBDF2 RHD RHOA RHOG RHOT1 RIGI RIOK1 RIOK3 RIPK1 RIPK4 RND3 RNF10 RNF11 RNF144B RNF167 RNF168 RNF181 RNF187 RNF19B RNF213 RNF34 RNF6 RNH1 RNPS1 ROMO1 RP9 RPF2 RPL22L1 RPL23A RPL24 RPL27 RPL27A RPL36 RPL36A RPL41 RPL6 RPN1 RPN2 RPP38 RPRD1A RPS13 RPS19 RPS24 RPS27L RPS6KA1 RPS6KB1 RPS6KB2 RRAGC RRM2 RSL1D1 RSL24D1 RSRC2 RSRP1 RSU1 RTCB RTF2 S100A10 S100A11 S100A14 S100A16 S100A2 S100P SACK1B SACK1C SACK1H SAFB SAMD8 SAMD9 SAP18 SAR1A SART3 SAT1 SBDS SBNO2 SBSN SCAF11 SCAMP1 SCAPER SCARB2 SCD SCNN1A SCO2 SCYL2 SDAD1 SDC1 SDHB SDR16C5 SEC11C SEC13 SEC23B SEC23IP SEC24A SEC24B SEC24C SEC61A1 SEC61G SECISBP2 SECTM1 SELENOI SELENOT SEMA4A SEMA4B SERBP1 SERPINA1 SERPINA3 SERPINB1 SERPINB12 SERPINB2 SERPINB5 SERPINB7 SERPINB8 SERTAD2 SETD1B SF3B1 SF3B2 SF3B3 SF3B5 SF3B6 SFN SFPQ SFSWAP SFXN1 SGK1 SGPL1 SGPP2 SH3BGRL3 SH3GLB1 SH3RF2 SHB SHC1 SHMT2 SHROOM2 SIAH2 SIGMAR1 SIRPA SKA1 SKIL SKP2 SLAIN2 SLBP SLC10A6 SLC15A1 SLC16A10 SLC22A23 SLC23A2 SLC25A3 SLC25A33 SLC25A37 SLC25A46 SLC26A9 SLC27A4 SLC28A3 SLC2A1 SLC31A1 SLC35A4 SLC35B1 SLC35E1 SLC38A1 SLC39A6 SLC39A7 SLC39A9 SLC5A1 SLC66A3 SLC6A8 SLC7A1 SLC7A5 SLCO2B1 SLIRP SLK SLMAP SLPI SLTM SLURP1 SMAD2 SMAGP SMAP1 SMAP2 SMARCA4 SMARCC1 SMARCC2 SMARCE1 SMC3 SMC4 SMCHD1 SMG1 SMG7 SMPD3 SMPDL3A SMYD2 SNAI2 SND1 SNRNP200 SNRPA SNRPB SNRPD1 SNRPD3 SNX19 SNX3 SNX5 SNX6 SNX9 SOD2 SON SORT1 SOWAHC SOX7 SP100 SP110 SP140L SPAG9 SPCS3 SPDYE18 SPEN SPG11 SPG21 SPINK5 SPINT2 SPIRE1 SPPL2A SPPL3 SPTLC2 SPTLC3 SPTSSB SPTY2D1 SQLE SQOR SRCAP SRD5A1 SREBF2 SRGN SRM SRP19 SRP68 SRP72 SRPK1 SRPRA SRRM2 SRRT SRSF1 SRSF2 SRSF3 SRSF4 SRSF5 SRSF6 SRSF7 SRSF9 SS18 SSR1 SSR3 SSR4 SSU72 ST14 STAM2 STAP2 STARD4 STAT1 STAT2 STAT3 STAT6 STAU1 STIP1 STK24 STK4 STK40 STMN1 STOM STOML2 STON2 STRN STRN3 STX7 STXBP5 STYX STYXL1 SUB1 SUCO SUDS3 SUGP2 SUGT1 SULT2B1 SUPT16H SUPT4H1 SUPT7L SURF4 SUSD4 SYNCRIP SYVN1 TAF10 TAF11 TAF13 TAF15 TAF1D TAF9 TAGLN2 TALDO1 TANK TAOK1 TAP1 TAPBP TAPBPL TARS1 TASOR2 TATDN2 TAX1BP1 TBC1D14 TBC1D23 TBC1D9B TBCA TC2N TCEAL9 TCERG1 TCHP TCP1 TDP2 TENM2 TET2 TFAP2C TFDP1 TFG TGFB1 TGM3 THBS1 THOC6 THOC7 THRAP3 TIAM1 TIGD5 TIMM13 TIMM50 TIMM8A TINF2 TJP2 TLR2 TM7SF2 TM9SF2 TM9SF4 TMBIM4 TMC5 TMED10 TMED2 TMED5 TMED7 TMEM115 TMEM123 TMEM131 TMEM147 TMEM154 TMEM165 TMEM171 TMEM181 TMEM183A TMEM184A TMEM185A TMEM33 TMEM40 TMEM45A TMEM45B TMEM50A TMEM54 TMEM60 TMEM69 TMEM79 TMEM86A TMEM9B TMF1 TMOD3 TMPRSS13 TMSB10 TMX2 TNC TNFAIP2 TNFAIP3 TNFRSF1A TNFRSF21 TNFSF10 TNIP1 TNIP2 TNKS2 TNPO1 TNPO3 TOM1 TOM1L1 TOMM5 TOMM6 TOP1 TOP2B TOR1A TOR1AIP2 TOX4 TP63 TPD52 TPGS2 TPM4 TPR TPRKB TPT1 TPX2 TRA2A TRA2B TRAF3IP2 TRAF7 TRAM1 TRAP1 TRAPPC11 TRAPPC2B TRAPPC2L TRAPPC3 TRAPPC6B TRAPPC9 TRIAP1 TRIB2 TRIM22 TRIM25 TRIM28 TRIM38 TRIM47 TRIM5 TRIP11 TRIP12 TRIP6 TRMT10C TRPC4AP TRPS1 TRPT1 TRUB2 TSG101 TST TTC22 TTC39A TTC9 TTL TUBA1B TUBA1C TUBB2A TUBB6 TUBG1 TUBG2 TUBGCP5 TUG1 TUT7 TWF1 TXN TXNDC17 TXNDC9 TXNRD1 TYMP TYMS TYROBP TYRP1 UBA1 UBA2 UBA52 UBA6 UBALD2 UBAP1 UBAP2L UBE2B UBE2C UBE2D3 UBE2E1 UBE2H UBE2K UBE2L3 UBE2L6 UBE2Q1 UBE2R2 UBE2T UBE3C UBE4A UBE4B UBL5 UCHL3 UCKL1 UEVLD UFC1 UFD1 UGCG UGP2 UMPS UNC93A UPP1 UQCC2 UQCC5 UQCR10 UQCR11 UQCRC2 UQCRHL UQCRQ URB1 USO1 USP1 USP15 USP22 USP3 USP34 USP38 USP4 USP47 USP7 USP8 UTP11 UTP3 UTP4 VAC14 VAMP8 VAPA VASN VCL VCP VDAC2 VDAC3 VEGFA VHL VMP1 VPS13A VPS13B VPS13D VPS26A VPS29 VPS36 VPS53 VPS54 VRK2 VSIG10L VSNL1 VTA1 WARS1 WASHC4 WASHC5 WASL WBP1L WDR1 WDR11 WDR12 WDR26 WDR43 WDR45B WDR46 WDR75 WDR76 WDR83 WDR91 WFDC12 WFDC5 WIPI1 WIPI2 WSB1 WTAP XAF1 XPO1 XPO5 XPO6 XPR1 XRCC5 XRN2 YAP1 YARS1 YARS2 YBX1 YES1 YIPF1 YKT6 YLPM1 YME1L1 YWHAB YWHAE YWHAG YWHAH YWHAQ YWHAZ YY1 YY1AP1 ZBED6 ZBTB7A ZBTB7B ZC3H10 ZC3H12A ZC3H15 ZDHHC13 ZDHHC21 ZDHHC5 ZFP36 ZFP36L1 ZFP91 ZMAT2 ZMYND8 ZNF117 ZNF121 ZNF155 ZNF18 ZNF185 ZNF207 ZNF217 ZNF264 ZNF267 ZNF280C ZNF335 ZNF385A ZNF410 ZNF518B ZNF57 ZNF586 ZNF638 ZNF644 ZNF655 ZNF746 ZNF750 ZNF770 ZNF800 ZNF814 ZNFX1 ZPR1 ZRANB2 ZRSR2 ZSWIM6 ZSWIM7 ZSWIM8 ZWILCH

Column: jciinsight-6-151911-s010.xlsx-PLA2G4E_VS_PLA2G4E-_KERA_in_PP-Gene
Caption: Supplemental table 2
Genes (204): A2ML1 ABCA12 ABHD5 ALDH3B2 APOE ARL4A ARL4C ASS1 ATP1B3 BHLHE40 BICDL2 BNIPL BST2 C12orf75 CALML3 CALML5 CASP14 CASZ1 CAV1 CAV2 CBR1 CBR3 CCL2 CCL20 CCN1 CD36 CKAP4 CLDN1 CLDN4 CLIC3 CNFN COL17A1 COXFA4L2 CPEB4 CRABP2 CRYAB CSTA CSTB CTNND1 CTSD CXCL14 CXCL2 CYSRT1 DBI DDIT3 DDIT4 DEFB4A DMKN DNAJA4 DNAJB1 DSC1 DSC3 DSG1 DSP DST DUOX1 EDN1 EIF5 EIF5A ELF3 ELOVL4 EPHA2 EPHX3 EPPK1 EVPL FABP5 FDPS FGFBP1 FOS FTH1 FTL GADD45A GAMT GJA1 GJB6 GLTP GPR15LG GPX1 GPX3 GPX4 GRHL1 GSTM3 H2AJ H4C3 HES1 HIGD2A HLA-DRA HMGB2 HMGCS1 HMGN2 IFFO2 IFITM3 IL1RN IL20 IL36G IL36RN IMPA2 IVL JUN JUP KCNK7 KDM5B KLK11 KLK7 KLK8 KRT1 KRT10 KRT14 KRT15 KRT16 KRT17 KRT2 KRT6A KRT6B KRT6C KRT80 KRTDAP LAMB3 LCN2 LDLR LGALS7 LGALS7B LGALSL LY6D LY6G6C LYPD3 METRNL MPC2 MT1E MT1G MT2A MXD1 NBEAL2 NCCRP1 NCOA7 NECTIN4 NR4A1 NRARP ODC1 PCLAF PDLIM1 PHLDA1 PI3 PKP1 PLA2G4D PLA2G4E PLAU PLAUR POLR1D PPL PRXL2A PTMA RAB25 RAPGEFL1 RDH12 RHCG RHOV RPS11 RPS20 S100A10 S100A2 S100A6 S100A7 S100A7A S100A8 S100A9 SBSN SDC1 SERPINB3 SERPINB4 SET SLPI SLURP1 SOD1 SOX4 SPINK5 SPRR1B SPRR2A SPRR2D SPRR2E SPRR2F SQLE SULT2B1 TACSTD2 TENT5B TGIF1 TGM1 THBD TM7SF2 TMEM184A TMEM259 TMEM40 TMEM45A TMEM79 TP53AIP1 TPPP3 TRAF4 TRIM28 TSC22D1 TUBB TUG1 TXNDC17 TYMP VCP
